Source: Rummagene, which extracts columns of genes from supplementary tables. Genes are given as human symbols even where the study used another organism, and not in the table's order.

Genes (6): CFD, ERMAP, MGAM, STS, TDO2, TFF2
Column: 8230789.f1.docx-0-state
Caption: Table S1: the dataset used for analysis  Click here for additional data file

Paper: PMC8325590
